Gene lists read by software from the paper's tables and supplementary files (Rummagene). Names were converted to human gene symbols, whatever the organism studied; row order is not kept.

Genes (11): E2F1, EGR3, ESR1, FOXC1, FOXL1, NFIC, RFX1, SP1, SREBF1, TFAP2C, YY1
Column: nihms549960.nxml--Symbol; NIHMS549960-supplement-1.docx-2-Symbol
Caption: data sets but may not be significant in any one data set (Figure 3B). **Table 3**  Top-ranked TrFs that have significantly lower co-expression with cell cycle arrest genes in HMM (a) and in NHMM (b) from Bayesian meta-analysis of three data sets. See Table 1 legend for the selection criteriaSymbolHOX9PAX3CREB1TAL1TP53ATF2HLFHOXA5ZNF238(b)ESR1SOX5MYCPOU6F1TCF3SP1

Genes (14): ATF2, CREB1, ESR1, HLF, HOXA5, MYC, PAX3, POU6F1, SOX5, SP1, TAL1, TCF3, TP53, ZBTB18
Column: nihms549960.nxml--a

Genes (169): ANAPC2, ANAPC5, APBB1, APC, ATM, ATR, BABAM2, BARD1, BIRC5, BRCA1, BRCC3, BTG4, BUB1, BUB1B, CAB39L, CALR, CCNA2, CCNB1, CCNB2, CCND1, CCNG2, CDC14B, CDC16, CDC23, CDC25A, CDC25C, CDC7, CDKN1A, CDKN1B, CDKN1C, CDKN2A, CDKN2C, CDKN2D, CDKN3, CENPE, CENPF, CEP63, CHEK1, CHEK2, CHFR, CRLF3, CUL1, CUL5, CXCL8, CYP27B1, DCLRE1B, DDB1, DDIT3, DGKZ, DHCR24, DLG1, DST, EIF4G2, ERN1, FASTKD4, FOXM1, FOXO4, FZR1, GADD45A, GAS1, GAS2L1, GATA6, GTSE1, HBP1, HUS1, ID2, IFNG, IFNW1, IL12A, IL12B, ILK, INHBA, INTS3, KAT2B, KNTC1, MACF1, MAD1L1, MAP2K1, MAPK12, MCM3, MCM4, MCM6, MCM7, MDC1, MDM4, MFN2, MIF, MLF1, MYC, NABP1, NABP2, NBN, PA2G4, PLAGL1, PLK1, PML, PPM1A, PPP1R15A, PPP2R3B, PPP2R5C, PRCC, PRKAA1, PRKAB1, PRKAB2, PRKAG2, PRNP, PSMA1, PSMA7, PSMB10, PSMB3, PSMB4, PSMB5, PSMB6, PSMC2, PSMC5, PSMD1, PSMD10, PSMD12, PSMD13, PSMD14, PSMD2, PSMD4, PSMD5, PSMD6, PSMD8, PSME1, PSME2, PSME3, PSMF1, RAD1, RAD17, RAD9A, RASSF1, RB1, RBBP8, RFC2, RFC3, RFC5, RFWD3, RPA1, RPA2, RPA4, RPRM, SGSM3, SMAD3, SOX2, STK11, STRADA, TERF1, TFAP4, TGFB1, TGFB2, TIPIN, TIPRL, TP73, TRIAP1, TRRAP, TSC1, TSC2, UBB, UBC, UBE2C, UBE2D1, UBE2E1, WAC, XPC, ZW10, ZWILCH, ZWINT
Column: NIHMS549960-supplement-1.docx-0-Gene_SYMBLE
Caption: peaks. Among the 310 cell cycle arrest genes we used in the co-expression analysis (**Suppl. Table 1**)

Genes (14): ATF2, ATF6, BPTF, CEBPB, FOXD1, HOXA9, IRF1, MYC, MZF1, NFE2L1, PAX3, REL, STAT3, TAL1
Column: NIHMS549960-supplement-1.docx-1-Symbol
Caption: peaks. Among the 310 cell cycle arrest genes we used in the co-expression analysis (**Suppl. Table 1**)

Genes (25): ATF2, CREB1, E2F1, E2F2, E2F3, E2F4, E2F5, ELK1, ETS1, HIVEP2, HSF1, HSF2, MAX, MYB, MYC, MYCN, NFYB, NFYC, PAX3, PBX1, PLAU, POU6F1, TAL1, USF2, YY1
Column: NIHMS549960-supplement-1.docx-4-TrF
Caption: peaks. Among the 310 cell cycle arrest genes we used in the co-expression analysis (**Suppl. Table 1**)

Paper: PMC4155324
